Source: Rummagene, which extracts columns of genes from supplementary tables. Genes are given as human symbols even where the study used another organism, and not in the table's order.

Genes (8): IL4, IL10, CDH1, IL6, CDH2, VIM, GAPDH, SMG9
Column: main.nxml--Gene

Paper: PMC10878878
